Paper: PMC8977297
Gene lists read by software from the paper's tables and supplementary files (Rummagene). Names were converted to human gene symbols, whatever the organism studied; row order is not kept.

Column: ECAM2022-5399766.nxml--Gene_symbol
Caption: targets, including TOP2A, ESR1, CDK1, CYP2C19, PTGS2, SERPINE1, ADH1C, AURKA, HSD17B2, LYZ, and PRKDC (**Table 2**)  Potential targets of active compounds of Curcumae Rhizoma in HBV-related HCCTOP2AESR1CDK1CYP2C19PTGS2SERPINE1ADH1CAURKAHSD17B2LYZPRKDC
Genes (11): ADH1C, AURKA, CDK1, CYP2C19, ESR1, HSD17B2, LYZ, PRKDC, PTGS2, SERPINE1, TOP2A
